Paper: PMC8255138
Gene lists read by software from the paper's tables and supplementary files (Rummagene). Names were converted to human gene symbols, whatever the organism studied; row order is not kept.

Column: bt-29-4-365.nxml--Bio_marker
Caption: glomerular and tubular markers as primary biomarkers, respectively. The tubular biomarkers are listed in **Table 1**  List of tubular biomarkersMMP-9MMP-2TNF-αIL-6RBP4IGF-1VEGFKIM-1NGALL-FABPCystatin C
Genes (8): MMP9 MMP2 FABP1 VEGFA IL6 LCN2 HAVCR1 RBP4
